Paper: PMC3764058
Gene lists read by software from the paper's tables and supplementary files (Rummagene). Names were converted to human gene symbols, whatever the organism studied; row order is not kept.

Column: pone.0073710.s008.xlsx-Sheet1-Supplemental_Table_1_Mutations_in_NSCLC_cell_lines
Caption: the probability that screen hits in one line will be reproduced in the other (**Table S1**)  Mutations in NSCLC cell lines. List of sequenced DNA mutations in the NSCLC cell lines A549 and NCI-H460 from the Wellcome Trust Sanger Institute Cancer Cell Line project (http://www.sanger.ac.uk/genetics/CGP/CellLines/). A549 and NCI-H460 harbor mutations in the majority of the same oncogenic and tumor suppressor genes, including CDKN2A, KRAS and STK11.(XLSX)  Click here for additional data file
Genes (5): CDKN2A STK11 PIK3CA KRAS SMARCA4

Column: pone.0073710.s010.xlsx-Sheet1-Supplemental_Table_3_List_of_26S_proteasome_genes_highlighting_whole_genome_shRNA_screen_hits
Caption: hit PSMA1, a subunit of the core 20 S proteasome [22] (Fig. 1 and **Table S3**)  List of 26 S proteasome genes highlighting whole genome shRNA screen hits. Each of the highlighted genes was the target of at least one shRNA sequence whose representation decreased by at least two-fold during passage in both cell lines, with the top hit PSMA1 shaded red, strong hits (>1 shRNA sequence per gene in both cell lines) shaded dark orange and minor hits (1 shRNA sequence per gene in both cell lines) shaded light orange. Listed are the numbers of shRNA sequences in the screen targeting each gene, and the score for each cell line. To derive the score, one point was given for each shRNA sequence whose representation decreased by at least two-fold during passage, and one half point was given for each sequence whose representation decreased by 20.5 to 1-fold. One point was subtracted for each shRNA sequence whose representation increased by at least two-fold during passage, and one half point was given for each sequence whose representation increased by 20.5 to 1-fold, to penalize discordant effects.(XLSX)  Click here for additional data file
Genes (52): RAD23B UCHL5 PSMA3 USP14 PSMA7 ECPAS PSMB6 PSMA8 PSMD2 PSMC2 ADRM1 PSMB5 PSMC1 PSMD5 PSMD14 PSMA5 PSMD3 PSMB3 PSMB8 PSMG1 PSMB9 RAD23A UBE3A PSME1 PSMB4 PRKN PSMG2 POMP PSMA1 PSME4 UBQLN2 PSMD10 PSMA4 PSMD1 PSMC6 PSME2 PSMD12 PSMA2 UBQLN1 PSMC5 PSMC3 PSMD9 PSMD7 PSMA6 PSMD11 PAAF1 PSMD8 PSMB2 PSMD6 PSMD13 PSMF1 UBE3C

Column: pone.0073710.s009.xlsx-Sheet1-Supplemental_Table_2_Whole_genome_shRNA_screen_hits_in_A549_and_NCI-H460
Caption: sequence whose abundance decreased by at least two-fold during passage in both cell lines (**Table S2**)  Whole genome shRNA screen hits in A549 and NCI-H460. Complete list of whole genome shRNA screen hits in A549 and NCI-H460. Each of the 1,667 genes was the target of at least one shRNA sequence whose representation decreased by at least two-fold during passage in both cell lines. Listed are the numbers of shRNA sequences in the screen targeting each gene, and the score for each cell line. To derive the score, one point was given for each shRNA sequence whose representation decreased by at least two-fold during passage, and one half point was given for each sequence whose representation decreased by 20.5 to 1-fold. One point was subtracted for each shRNA sequence whose representation increased by at least two-fold during passage, and one half point was given for each sequence whose representation increased by 20.5 to 1-fold, to penalize discordant effects.(XLSX)  Click here for additional data file
Genes (1380): TMA7 PRIMPOL SLC25A5 GPR68 NUDT21 MUC17 FZD3 TMED2 PBRM1 C12orf43 FIP1L1 KTI12 B3GALNT1 COX4I2 C1QTNF5 NCKAP1L RNASE11 RPS14 PRPF19 UBR4 LGTN CD34 PGAP3 SPRYD4 SCO2 KIF4A ANKRD27 ARCN1 NPR1 SPTB HSFX1 PRRC2C GPR119 ZFP57 NEGR1 SNRNP70 CHRND SPDEF ERICH1 SLC5A6 MSMO1 PTPN13 ODAD4 F7 SLC22A3 IPO7 KY NDUFB5 SNRPD2 NEUROD1 MSH6 DEGS2 OR10Z1 CYB561D2 CNFN HNRNPC SHH RBMY1A1 NANS CLU RPL11 FLRT1 ARSF ALDH9A1 TMEM158 SEC22C TRAF4 KHDC3L EPS8 KCTD6 COLGALT2 TUBB2A NR2C2 PKM EWSR1 PJVK WDR24 SETBP1 CYB5R2 GPX7 FBXO11 CDKN1B NUP214 MYBBP1A ITPR3 ACOX3 GFPT2 SMAD7 ADRA1D HSH2D CYP19A1 WSCD2 SPC24 DLG3 EIF3E AP3B2 MAPK8 LEPR EYA4 RPL38 SLC2A2 FBP2 UBE2E3 EIF3F NUP210L COL14A1 MDC1 RRP12 LMX1B KCTD16 IARS1 CEP43 TKT XRN2 UBE2D2 RBMX DLC1 EIF4EBP1 SYTL1 PKIA SPECC1L FAM114A2 TBC1D16 H4C1 DLGAP4 DDX18 PLRG1 INCENP BATF2 LAMC3 PSENEN SLC26A7 MRPS16 XAGE3 COQ5 KPNB1 QRICH1 GNB3 OR9Q2 UCKL1 NPAP1 MLF1 ST18 LAPTM4A KCNH4 DNAJC11 KDELR3 SMC2 HCFC1 IGFBP4 SF3B6 MCCD1 ABHD8 SND1 CRAT OPA1 CLEC3A WWOX ARC CD79A CRHR2 KCNMB4 INTU ASPH ADSS2 HCCS CHCT1 LOXL1 PHLPP2 KCTD9 ANKRD13A ASB5 HNRNPM RORA IFT22 APOD FANCD2 THAP8 EIF3J SOD2 TBATA POLM CKAP5 RRM1 ABLIM1 OR10X1 SLC11A1 ATP8B2 FPR1 NBEAL2 AKIRIN1 BAP1 SCFD1 SNTB2 GABPB2 PTPRU MYOG RPUSD3 TEAD2 COPG1 EPRS1 VPS8 ZFHX2 SLC4A1 ORC3 UTP25 MORC3 P2RX7 SNU13 ADAR SULT2B1 MAP4K2 UNC13C SRMS U2AF2 OSBP FGL2 NOS1AP SCN4A DYDC2 TMEM270 SLC2A11 GPATCH2L TSEN34 IRF6 LRRC42 C2CD2L ATP13A1 MSL1 WDR36 PMEPA1 HDAC3 FANCA COMMD7 BASP1 ICMT ISCU RASA3 MTMR11 SUSD2 COPS4 ARAP3 KCNA2 CD5L VPS13D NEUROD4 TMEM240 UBA7 UBA1 ZNRD2 CTAGE6 GINS4 PPARG RPL30 CCN1 VAMP5 TTLL4 TRPM6 FBXO40 PSMA6 FZD10 EXTL3 SPATA19 CCR8 MICAL2 MRPL32 CDK11B CAPN3 FUT8 PRXL2A PLK1 RUNX3 LITAF CDK4 TOMM70 MAP3K5 ARHGEF4 TMEM129 ALDOB SMURF1 DAPP1 LCE2A OR12D2 TRARG1 GTF2B PDZD11 TRIM44 ESM1 PPP1R9A ELAVL2 FABP6 HCN2 KLHL20 RTN4RL2 S100A9 IKZF4 HNF4A PSD2 ARL13A CCT3 FCGR2B AQP12A UTP11 OR14K1 SLC30A5 CDC5L NAT2 PRPF31 CFAP298 ACOT6 DIABLO KCNA10 POR SLA LSG1 GHR SLC9A3 EYA1 EDC4 KCND2 PRKACG MAGEC3 ARRDC1 DHRS7B IDH1 HIF1AN H3C10 KCNS2 NKX3-2 REEP6 KCND3 POP5 HCST DPYSL2 EFNA1 GK5 PIP4K2B STK10 CXCR5 RIF1 SLC35F1 RAB20 HASPIN FGFR1 DRC8 INPPL1 R3HCC1L SLC30A8 UPK3A ITIH3 OR10H3 LHCGR SLC22A5 CTSB PRPF8 RAPSN PROSER1 KCNIP2 SLC75A1 GNAI2 CEP128 RNF20 MAPK4 GNGT1 KRT19 ANKRD11 GTPBP4 SEC14L2 NKX6-1 PHIP TGFB3 ENTPD6 DDX54 COMMD3 EIF2S1 ZNF592 ZP2 LFNG GYPA SF3A2 HOXD9 CYLD POLE DAW1 PDGFA TAB2 KIF4B CFAP74 GIMAP1 HTR2A ITGA2 PRKCSH ENAM FGF17 DVL2 PDPR DDX47 KLK6 ZNF12 HLA-DOB SCN3B ITGA7 SGK1 CASP2 TSGA13 TRH SPAM1 INTS4 GAL3ST4 PSMD5 JUP BMP2K FGA MGLL SLC4A9 ALOX5 MRPL37 DCAF8L2 GSTM4 FAAH NHSL1 SPMAP2 USP6 RPS17 FCER1A SRRT RORB MYH7 PTCH2 BAIAP2L2 ZSCAN2 CASP10 FBXL12 DDX24 SLC45A3 ANAPC2 NOD1 COPS9 RILP UROC1 SPACA5 ACACB TMEM132B FOXA2 KRTCAP3 PDAP1 CFHR3 UHRF2 RPS25 SEPTIN1 SEMA3B SMARCA2 SCTR AQR SNRPD3 RPL35A KRT31 PJA1 MED23 KLK13 RAB5C GNG4 PDE6B RAB3A KEAP1 RTL3 CLEC4G MCM5 CEP68 UTP6 TTC39B C14orf119 AMPD1 ZNRF3 RRBP1 PPP1R1A PRSS8 SLC7A7 BMP3 TMEM86B LGR6 ASB8 SLC5A3 DACT1 TRA TUSC2 FAT3 TSLIG1 USP14 KCNC2 PCSK7 MED16 NFE2 ASXL2 TRIM41 YME1L1 ADAMTS14 ADCY6 SLPI FBXO42 XRCC3 MAN1A2 PRLR LENG1 PROK2 ZNF329 CHRNB3 RPL7L1 EMP3 LCP1 LYLDT1 EXT1 KRT16 DHX38 SNX21 MLF2 PXYLP1 WNT8A MAST3 GPR15 FASTKD5 BCAS4 NXPH3 STX1A FAM114A1 NR3C2 ZDHHC19 SLC25A33 SLC34A2 ATP4B GNL2 KCNN1 H4C4 CPOX FYTTD1 PDE4B KCNB1 SH3GLB2 FGD1 PHF20L1 RPA1 RNF157 WDR46 CFAP95 RGS14 RFX7 AVP PLAA SULT1B1 AP4E1 COPB1 ARHGEF2 RAC1 PROSER2 SLC7A8 TGFB1 PRPF6 SLC35B1 MRM1 ERMAP RPL36 NCAPG2 DDX42 NUTF2 EYA2 MTTP CACNA1C CBLN4 TMEFF2 FSCN3 HCK MAGEA10 SFMBT2 ULBP1 CTNNA1 ABCG5 CDK18 ANKHD1 CCDC88A OR10K2 CATSPER1 HLA-DRA ATP5F1B ANKHD1-EIF4EBP3 PPP1R12A EFR3B MEX3C PSMC3 HHAT PGLS ATP5MC2 CHD6 DDX21 TMUB2 TRPV3 FGL1 CLPS QPCTL OGFR HIVEP2 TRIM46 MAPKAPK5 PI4KB IGFALS OR4D6 WDR3 CD200 PIAS3 RETREG3 TCF4 NAT10 C16orf46 TRMT2A MAGOH ZP4 DDX46 EIF4A1 UNK CACNA1A TMEM81 PGBD2 SLFN5 GRB2 POLE4 EMILIN3 TIPE3 CRELD2 MRPL30 LASP1 ST6GAL2 PRSS16 LSP1 EIF3A PCYOX1L MR1 GRWD1 OSBPL9 CEP57 CD58 MON1A ADARB2 CA11 TP53I3 RMND5B MCM6 DUSP16 RPA2 TSPAN12 MS4A6A PRKAR2A RNF168 EIF3B PSMA1 RPL10A KRTAP4-3 PPRC1 ZNF804A OGG1 COL5A2 GSS TNC NWD1 USP39 SART1 BTN1A1 FAM76B FXYD5 ESR2 DENND1B UBTF XRN1 IFI27L2 EIF1AX EMC7 ATP10B COPB2 SLC30A3 CTTN GRIN2B ZNF691 PSMD3 SLC9C2 CCT2 CFAP410 ANPEP FCN1 TBC1D8 SPOCD1 WDR97 MS4A1 ZMYM3 TPD52L1 CEP250 HSPA6 KCTD21 RUNDC3B LRRC30 GPRASP2 SOAT2 KIFBP NCAM1 DNASE1L2 PPCDC SPINK5 FUBP1 TRABD CNRIP1 MKI67 S100A13 DYNLRB1 NOP58 WNK2 CDC25B SUPT20H MTHFD1L TLX2 MRPS22 OR4S2 ZNF490 BCL7B ZDHHC1 ZNF302 ARK2N NIBAN2 POLR2E UCN DDI2 WNK1 MPHOSPH6 PAMR1 TMED9 KCNK3 CD74 PRLH TOP3B DOK3 LCT CBLC CD83 CHAD ZSCAN23 C1orf74 RORC NR1H2 HNRNPL LRG1 KLHDC7B RERE RASGRP2 MTMR3 RING1 SIGIRR TRIM54 FCRL3 HDGF HIGD2A HEXB SOX15 IARS2 DMGDH RREB1 HNRNPU MAP3K7CL IL17RC LRRC58 NKX2-5 HMBS GSTA3 LMNA SLC5A5 RALGDS IL17RA ZMAT1 ATP6V0A4 HBEGF SCIMP ASGR1 PUDP TCP1 EEF1A1 PAGR1 C3 CHL1 SELENOT SHMT2 CSH1 CLMN ITGB7 SRP14 GIP WBP11 TM6SF1 MRAS KRIT1 PROM2 PODN SLX4IP IPO13 PHYHIP CABP4 FAR1 SMOX HDAC6 SERPINA7 AHNAK SH3BP4 GALNS POLR2B PHF5A LPIN3 PLCXD1 RPL27 MTERF3 STRADA NDST4 TNS3 TFAP2A NUP188 ZBTB32 UPF2 SNX5 EPM2A LMNB2 NYAP2 TSGA10IP SNRPG PABIR1 TDRKH TMEM31 CACUL1 MUC21 ABHD2 CD6 MTARC2 RMDN2 PCSK2 DBH RPN2 PLCH2 SENP8 CPLX2 VPS9D1 RANBP3L TMEM138 EIF2S2 MTRR POLR3A MBOAT7 WFDC13 PKD1L3 NCK2 CACTIN SEC14L3 CLIC1 MAD2L1 CASP7 FLT3 PTPRA CLSTN3 DEFB118 ATP6V1G2 DUOXA1 DBX1 NBPF3 LPL ARID4A NKG7 F11 FRMPD2 P2RY4 SLC38A3 CSTF2 PHF7 COPRS DCAF1 MUC19 CDH15 G6PC3 ABCC10 DHRS3 PXN CDK7 POGZ MYD88 OR2K2 PLCG1 GZMM PTX3 UMOD RASSF7 CFDP1 IRAK2 GALNT13 NR1I3 CRY1 SF3B3 IDI2 NPBWR1 COX6B2 ABL2 CYP4V2 CRELD1 GABARAPL2 ARHGAP32 ATP6V1B2 MAP1A BTF3 NAIF1 TSSK3 GAD1 CRBN ZNF547 TMEM44 SUPT3H RAB23 HEMK2 ELK1 KCNMB3 POLR2I PSMA7 CHERP MASTL ILF3 AREL1 MCRS1 LCN8 ANO6 COPA SLC29A3 LMO1 GSK3A PUF60 SEC61B BBLN ATP7B ALOX15 RBX1 ULBP3 TRAF3IP3 PTDSS1 COL5A1 EGR1 ERV3-1 DDX23 NEFL EPHA8 FZD8 PWP2 SEC61A2 GRPEL1 OR1J1 NRCAM CDC42BPG RRP9 MAP7D3 SNF8 PPM1A BDH2 AP2M1 C17orf78 WWC2 DPP4 GALK2 P2RX2 TMEM171 CNR2 AGO4 EYS GABBR1 AKT2 HYAL1 OPCML CCDC91 PLAAT5 AQP8 ISOC2 CNMD ZNF570 DEDD DCTN5 PWWP2A DDX53 PRR16 GLMP PHF8 SSR4 PRMT7 CUBN NT5C2 COQ8B ZAP70 MTOR TNFAIP2 HSD17B8 MMP16 RPF2 XPO5 CEP70 SMAD9 KCNB2 GABRR1 TBR1 UBE3D OAT U2AF1 TAAR5 LIMA1 EPHX3 LARP1 TTK TUBG1 DDR1 SCYL3 VPS29 CFAP45 ATP2B2 ABTB1 ZNF205 LCE3C B2M ATF1 CAPN11 HADHA NR0B2 KAT6B ZFP69B DCAF13 PCDH17 VSX1 LIN9 PSMD2 EXOSC8 ASCL4 KRAS PNKD NR2E1 MYB NUP93 ERICH6 MMP2 CD79B CNOT4 YIPF5 EAF1 RRS1 UBA52 TRAPPC1 STON2 EXOC7 RAD52 FNBP4 MAPK13 FNDC4 NSD1 MMP12 SLC5A4 ACVRL1 KCNMB1 CPNE9 EIF4ENIF1 PADI1 SERPINB6 FBXO27 LSM6 IKZF1 OR9Q1 GPD1 RAB2B RGP1 CTNNBIP1 KCNT1 PKIG CADM3 ZBTB11 YES1 RNF186 NOBOX BAHD1 OR10AG1 LIPA GID8 NAA15 OAS1 IFNK ZNF57 PSMD6 C19orf53 GPSM3 PPP1R15B RANBP3 LRIT1 GATA4 ANLN ASPNAT ZSCAN18 RPS20 CECR2 TRIM21 OR5M3 CMKLR1 GSK3B LGI4 RPL39 BCL9 PSMC6 UCP3 DLEU7 SFRP5 ARMC7 UACA GPRASP3 SLC25A14 CETN2 NSDHL FAM47B TAOK2 NR1H4 TPRN PIP5K1A NFE2L1 ZNF230 GMPPA CLIP4 RNF113B PLPBP RACGAP1 ACVR2B ULK3 PCBP3 ZNF516 OIP5 PRM3 MDFIC TONSL NDC80 GPR162 CIB2 ARL3 COQ4 CAT MARCHF7 TECTA GAR1 COPS7A ACY1 SCAF1 CD19 COPS2 NEURL1 BCAS2 PSD DPP3 SHANK3 XPO1 ALDH18A1 HHLA1 SP100 HSPE1 DSCAML1 PRKAG1 IL1RAP HPS3 SLC35G2 TRMT1 VSIG4 DNAJC8 HOXC11 SF3B2 DHX9 NPNT FBXO2 NBN MYBPHL TENT2 BIRC2 UBE2D4 TRIP13 H4C2 HSPA4 CYP2E1 GPR62 ZNF45 SEH1L TRIM38 GCDH GRIN3B ABCA5 WIF1 ST3GAL4 PPP1R35 TRAFD1 GNS KLF9 HES7 PKD2L1 PLA2G2A WAC PLEKHG6 PRKAB2 OR10H2 RPS23 ABCE1 KIAA1217 TMPRSS13 AQP7 RPL8 ZNF649 SAC3D1 GRM5 TRIM7 PCK1 DAG1 PSMA2 OR1B1 C9orf43 TCOF1 YTHDF1 ARHGEF16 ATXN7L2 VWF ZNF764 HNRNPDL MED6 DLX5 S100A8 PDPK1 BIN3 RAD51 SLC16A5 ZBTB44 BMP10 PIK3IP1 NYAP1 PIMREG TRIM31 ACOX2 CLEC1B CCL19 VIT NUP205 ROR2 TIMP2 KRT74 H4C16 LRRTM2 CRNKL1 FNDC5 LGALS9 IGSF9 PKN1 CCDC97 SMYD3 HACD3 ENO1 RPL36AL C10orf71 ZNF385B CCDC74A CCR3 LTBP2 PIK3R2 ITSN2 DYNC1H1 SULT1C2 LSM2 WDR12 PPP6R2 PHAX SPATA3 MAP4K1 BLNK CAMKK1 PPCS ZBTB24 MIMS2 SNW1 SIX5 SNX12 SYNE2 GLRX SEC63 OPN1SW GALP TMEM63A CIAPIN1 FBN3 METTL27 PRMT1 RFX4 UNC93A APC2 CAP2 PIP4K2C BCAS3 OCIAD2 OR52M1 SEPHS2 SH3PXD2B PRPH CPT1C SYN1 RHCG DYNC1I2 TRPT1 PTGES2 MPO STAR RPL13A ZNF589 TSKU PPP1R8 PPEF2 FBXL13 RAET1E DHRS9 CTSW CD226 KCNH6 FFAR1 DYRK1B ZNF513 RBBP7 LMCD1 GOLGA6B TFCP2 ELP3 KLK11 CDC50A SFXN3 FBXO7 SRSF6 ORAI3 CCL25 HCN3 KCNQ4 HSD17B2 B4GALNT4 RBM28 GLUL KCNC4 NCOA3 NOTCH1 MAPK8IP2 XPO4 CAAP1 QTMAN PRRC1 LYPD6 KSR2 THOC2 TSPOAP1 STARD10 EIF3G EXT2 ECSIT ZNF215 NNT TOPBP1 NOP53 NTRK3 SELL MMP9 TYW1 CD44 OR2J3 SCRIB EPB41L4B HIGD1C IL4I1 C3orf49 TLR5 EIF2B3 AGT BMP15 RPL35 SENP5 SPATC1L PTPN9 FBXO46 TMEM40
